Paper: PMC8078779 (part 1 of 2)
Gene lists read by software from the paper's tables and supplementary files (Rummagene). Names were converted to human gene symbols, whatever the organism studied; row order is not kept.

Column: pone.0250458.s001.xlsx-Table_S1-S1_Table_List_of_genes_used_for_sample_augmentation_for_each_cancer
Caption: selected are shown in Table 1, and the list of genes is provided in **S1 Table**  List of all genes selected by features selection.(XLSX)  Click here for additional data file
Genes (357): ABCA2, ABCG1, ABHD1, ABTB2, ACAP2, ACOX2, ACTRT3, ADAMTS2, ADAMTS20, ADAMTS7, ADH7, AFF1, AGGF1, AGTPBP1, AKT1, AMDHD1, AMELX, AMER3, AMY1A, ANKHD1-EIF4EBP3, AOC1, APCDD1, APOOL, APPL2, ARFGAP3, ARHGAP26, ARHGEF2, ARHGEF37, ARMCX5, ASB7, ASXL1, ATG9A, ATP8B4, ATP9A, AURKAIP1, B4GALT3, BAIAP3, BCL2, BCL9L, BLTP2, BMPR1B, BRPF3, BSPH1, C11orf24, C1orf146, C1orf216, C9, CAPN15, CARD10, CBLL2, CCDC42, CCNY, CCR3, CD1A, CD200R1, CD22, CDADC1, CDH1, CDK10, CDKN1B, CFHR5, CGB5, CGN, CHM, CLCNKB, CLDN1, CLEC17A, CLEC1A, CNR2, COMMD7, CPEB1, CRIPT, CSH1, CSMD1, CTTNBP2, CUX1, CX3CL1, CYP11B1, DCAF7, DCD, DCUN1D2, DDAH1, DDX51, DGKB, DISP3, DMRT3, DMWD, DNAH7, DPYSL3, DSC1, DSG3, DSTYK, DUSP4, DUSP6, E2F1, EDA, EDEM3, EIF2AK3, EIF2B1, EIF3J, EIF5, EPPK1, ERAP1, EZHIP, FAH, FAM135A, FAM81B, FBN1, FBXL3, FIGLA, FILIP1L, FLNC, FMN1, FOXD4L6, FST, FZD3, GAA, GALNT2, GAP43, GATA3, GDI1, GIMAP5, GIPC3, GJB4, GNAS, GNB5, GPATCH2, GPR55, GPX2, GREM2, GRM7, GSPT2, H1-3, HES7, HHIP, HMCN1, HNRNPR, HOXA1, HS3ST4, HSP90AB1, HSPD1, IDH3B, IGFBPL1, IL17B, IQGAP1, IQSEC3, KASH5, KBTBD12, KCNAB3, KCNG4, KCNJ9, KCNQ2, KIAA0586, KLF8, KLHL10, KMT2C, KMT5B, KNOP1, KRAS, KRT6B, LAG3, LARP1B, LARP4B, LBP, LRIT1, LRRC66, LSM1, LTBP2, LYZL6, MAP2K5, MAP3K1, MBNL1, MEGF9, MIA3, MILR1, MINDY1, MLLT10, MMP13, MORC2, MOV10L1, MR1, MROH2B, MROH8, MRPS26, MTMR4, MUC16, MUC4, MUC7, MYH14, MYPN, NAA50, NAV3, NETO1, NEURL4, NMBR, NOX4, NQO2, NRXN2, NTNG2, NUAK2, NUCKS1, NUDT12, NUMBL, NUP214, NUP35, OR11H12, OR4D5, OR51B5, OR52B4, ORC5, ORMDL3, PAGE3, PAK3, PAK5, PATE1, PCDHA2, PCDHB11, PCDHB15, PCDHGA2, PCDHGA9, PCDHGC4, PCOLCE, PDE12, PGBD5, PGLYRP3, PIEZO2, PIGW, PIK3CA, PITPNC1, PKD2, PKLR, PKNOX2, PLA2G1B, PLEKHG4, PLPP5, PNMA8B, PNN, PNPLA7, POLE2, POLR2C, POLR2F, POLR3GL, PPP1R13B, PPP1R17, PRB2, PRDX5, PRPS1L1, PTCHD4, PWP2, R3HDML, RAB3GAP2, RALY, RAPGEF3, RBMX, RDH16, RFX2, RHBDF1, RIF1, RIMBP3, RMND5B, RPP30, RPS4X, RPS5, RPS6KA2, RPS6KB2, RPUSD4, RRM1, RSPH1, RTN2, RYR2, S100P, SBSPON, SERPINA5, SERPINE1, SGCB, SGCD, SGCZ, SHCBP1, SHMT2, SIGLEC6, SLC11A1, SLC15A1, SLC33A1, SLC39A5, SLC43A2, SLC52A2, SLC60A1, SLC6A19, SLC9A9, SLITRK5, SMAD9, SNAI1, SNUPN, SPDL1, SRGN, SRMS, SSX7, ST6GALNAC3, ST8SIA4, ST8SIA6, STAP2, STAU2, STK33, SUGP2, SUPT16H, SYF2, TANC2, TBC1D9, TBX3, TBX4, THADA, THBS2, TIGD7, TLDC2, TMEM106B, TMEM181, TMOD4, TNFRSF8, TNFSF4, TP53, TPSAB1, TRAF3IP3, TRIM32, TRMT2B, TSLIG3A, TTC13, TTC27, TTLL6, TUFM, TXNRD1, UBAP1, ULBP2, URM1, USP34, USP8, VARS2, VAV2, VNN1, VWA5A, WDFY3, WDR83OS, WIZ, XXYLT1, ZBTB22, ZFYVE9, ZNF268, ZNF317, ZNF358, ZNF492, ZNF526, ZNF559, ZNF578, ZNF614, ZNF619, ZNF71, ZNF804B, ZNF845

Column: pone.0250458.s001.xlsx-Table_S1-Unnamed_1
Caption: selected are shown in Table 1, and the list of genes is provided in **S1 Table**  List of all genes selected by features selection.(XLSX)  Click here for additional data file
Genes (511): ABCC3, ABCG8, ABHD15, ACE, ACOT4, ACSBG1, ACTL9, ACVR1B, ACYP1, ADM2, ADSL, AGAP5, AGRN, AHNAK, AK4, AKAP14, AMIGO2, ANO9, ANXA6, AP2A2, APMAP, APOL1, AQP7, AQR, ARFGEF1, ARHGEF15, ARHGEF18, ARL2BP, ARMC3, ARSI, ARVCF, ASB15, ASMT, ASPSCR1, ATAD5, ATE1, ATP2B2, ATP2B4, ATP8A1, ATP8B3, BACE2, BAG6, BCAP31, BCORL1, BEND7, BMERB1, BMP6, BNIP3L, BPIFB1, BRF1, BRINP3, BRIX1, BSN, BTC, BTN3A2, C10orf62, C22orf42, C5AR1, C7orf57, CALCOCO2, CARD10, CARMIL1, CASK, CC2D2A, CCL3, CCL4L1, CCNJ, CCT4, CD48, CD93, CDC25B, CDK11B, CDK19, CDK2AP2, CDKN2A, CEBPE, CES4A, CFAP263, CGB5, CGNL1, CHD1, CHRM4, CHST15, CLASP2, CLC, CLCN4, CLEC14A, CLEC4E, CLN8, CNBD1, CNGA1, CNTNAP1, COL18A1, COL9A1, COPG1, CORO1C, CPLX1, CRNN, CSAD, CSNK1A1, CTDSP2, CTH, CYC1, CYP1B1, CYP2C8, DAG1, DCUN1D5, DDX19A, DDX56, DELE1, DENND4C, DGCR2, DHRS9, DHX58, DIAPH3, DIPK2A, DKKL1, DLK2, DMRT3, DNAJB14, DNMT1, DOP1A, DRC2, DSN1, DTX2, DUOX2, DYDC2, DYRK3, ECI2, EFCAB14, EHF, EHMT2, ELF2, ELOVL3, ENOSF1, ENTHD1, EPPK1, ERAP1, ERAS, ERC1, ESR2, EXT1, EZHIP, FAM193B, FAM220A, FAT3, FBP1, FBXL3, FGD4, FGF21, FGFBP2, FH, FLI1, FMNL1, FOCAD, FOXG1, FOXL1, FOXP4, FREM2, FZD5, FZD9, GAK, GALNT8, GATAD2B, GCKR, GCSAML, GDF10, GDF5, GFM2, GGCX, GJB5, GLP2R, GNAL, GNS, GOLPH3L, GPBP1L1, GPHRA, GPRASP1, GPRIN1, GRIA2, GRK1, GRK5, GSAP, GSPT2, GUCY1A1, H3-4, H3C2, HCAR3, HCFC1R1, HCLS1, HERC3, HERC5, HIF1AN, HIPK2, HIRIP3, HJURP, HLA-DQA2, HOGA1, HPRT1, HRAS, HRH1, HTR2B, HTR3D, HTR6, IBA57, IDI1, IFNL3, IFT43, IL34, ILF3, IMMT, INO80D, INPPL1, IPO7, IQCH, IQCN, IRF2BP2, IRX6, ISYNA1, JAK1, JAKMIP1, KAT6A, KAZN, KCNA4, KCNA6, KCNG4, KCNK5, KDM1B, KIF22, KLF11, KMT2D, KMT5A, KRT33A, KRT37, LAPTM5, LCK, LCLAT1, LDHAL6B, LENG9, LILRB2, LIPC, LMAN1L, LNX1, LPIN2, LRRC1, LSG1, MAGEA12, MAOA, MAP1LC3A, MAPK8, MARCHF4, MARCHF5, MATCAP1, MBOAT7, MICU1, MIF4GD, MINDY2, MIPOL1, MKRN1, MOCOS, MORC4, MPRIP, MRPL3, MRPL39, MRPL40, MRPL44, MRPL50, MS4A14, MTPAP, MUC16, MXRA5, MYO3B, N4BP2, NAXE, NBAS, NBEAL1, NCR2, NDNF, NEB, NEK8, NELFB, NEMF, NFAT5, NFIB, NHSL3, NINL, NIPAL1, NISCH, NKX2-4, NMUR2, NOB1, NOC3L, NPC1L1, NPR1, NR2C2, NR2E1, NTRK2, NUAK2, NUCLEOLIN, NUP98, OGDH, OLIG2, OR13A1, OR3A2, OR4N2, OSBPL5, OXER1, PADI2, PAF1, PAMR1, PANX3, PARD6G, PATL1, PAX1, PAX7, PCDHA3, PCDHB12, PCDHGA9, PCDHGB2, PCGF1, PCIF1, PDE4D, PDGFRB, PER1, PEX11A, PEX6, PIGK, PIGR, PIK3CB, PIK3R1, PISD, PITPNC1, PITRM1, PITX1, PLA2G4F, PLEKHA7, PLPP7, PLXNB3, PNMA3, PNPT1, POGLUT2, POLA2, POP5, POU4F1, PPP1R13L, PPP6R3, PRAG1, PRCP, PRDM15, PRICKLE3, PRKG1, PROM1, PRPF8, PRR5, PSMB4, PSPH, PTCH2, PTGER2, PTPN18, QTMAN, RB1, RBBP7, RBBP8NL, RBL1, RBL2, RBM10, RBM12B, RBMX, RCE1, REPIN1, RFX2, RHCE, RMND5B, RNASE2, RNASEH2C, RNF113B, RNF167, RPL10A, RPS16, RRM2B, RRP1, RSPH10B2, SACK1G, SALL4, SAMD14, SAMD4A, SATB2, SC5D, SCAF11, SCML4, SCN9A, SEPTIN9, SERPINF1, SERTM1, SGK3, SGTA, SH3RF3, SIK2, SIRPB1, SKIC2, SKIC3, SLC13A5, SLC22A16, SLC25A22, SLC31A1, SLC35E3, SLC38A2, SLC38A7, SLC38A8, SLC45A2, SLC5A5, SMAD1, SMIM29, SMR3B, SMTN, SNAP47, SNRNP200, SNX14, SOAT2, SOS1, SOX10, SOX13, SOX17, SPAG17, SPAG9, SPTAN1, SRSF11, SRSF7, STK32B, STOML1, SYAP1, SYNCRIP, SYNJ2, TAS2R60, TCF7L1, TENM1, TEX15, TEX55, TFAP2C, TG, TGFB2, THNSL2, TIAM2, TIMMDC1, TJP2, TLE5, TMEM198, TMEM202, TMTC3, TNFAIP8, TNNT1, TNRC18, TOX, TP53, TRA2A, TRAM2, TRAPPC6A, TRAPPC9, TRAT1, TRIM32, TRIP12, TROAP, TRPC1, TRPV5, TSLP, TSSK4, TSTD2, TTC19, TTLL11, TTN, TUBD1, TUT7, UBR3, UBR7, UGT1A3, UGT1A7, UGT2B11, UNC119, UNC45B, UPF3A, UQCR10, USP10, UTP11, VASN, VPS13D, VSIG8, WDR49, WDTC1, WNK1, XKR8, XRCC2, XRCC4, XRN1, ZBTB7A, ZCCHC2, ZDHHC8, ZFAND2B, ZMPSTE24, ZNF354A, ZNF41, ZNF417, ZNF582, ZNF594, ZNF623, ZNF69, ZNF709, ZNF749, ZNF816, ZNF860, ZNF875, ZSCAN2

Column: pone.0250458.s001.xlsx-Table_S1-Unnamed_2
Caption: selected are shown in Table 1, and the list of genes is provided in **S1 Table**  List of all genes selected by features selection.(XLSX)  Click here for additional data file
Genes (646): AAR2, ABCA13, ABCA7, ABCB8, ABCC10, ABHD2, ABRAXAS2, ACAP1, ACAT1, ACOT1, ACOX3, ACSBG1, ACSF2, ACTBL2, ACTR6, ADAM33, ADH1B, AFDN, AFF3, AGGF1, AGRN, AGXT2, AHCTF1, AHNAK2, AHRR, AIDA, AKAP4, ALDOB, ALK, ALKBH5, AMOT, ANKAR, ANKRD34A, ANKS1B, ANKS3, ANXA13, AP4E1, AQR, ARB2A, ARHGAP26, ARHGAP29, ARHGAP31, ARHGAP35, ARHGEF18, ARHGEF28, ARHGEF7, ARID4A, ARPP19, ASB6, ASCC3, ASTN2, ASXL1, ATAD1, ATG9B, ATMIN, ATP12A, ATP13A3, ATXN2L, B3GNT8, B4GALT5, BACH1, BAP1, BCL11B, BDH2, BHLHE40, BMP8B, BMPR1B, C11orf16, C14orf93, C15orf40, C17orf107, C3AR1, C6orf62, C7, CACNA1C, CADM3, CAGE1, CALD1, CAMK1, CAMK2G, CAND1, CAPN3, CAPS2, CBARP, CBLN1, CBR4, CCAR1, CCDC124, CCDC141, CCDC144A, CCDC158, CCNI, CCNJL, CCNL1, CD28, CDH7, CDK2AP2, CELSR2, CENPI, CERS4, CES1, CFAP418, CFTR, CHD8, CHST8, CHST9, CNOT1, CNOT11, CNOT2, COL19A1, COL1A2, COL20A1, COL22A1, COL4A5, COL4A6, COL7A1, COPS2, CORO7, CPLX1, CPXM2, CRY1, CRYGA, CRYZ, CSKMT, CT47B1, CTAGE15, CTNNB1, CTNS, CTSB, CTSH, CUL9, CYP2D6, CYP46A1, CYTH1, DALRD3, DAPK2, DCHS1, DCSTAMP, DDX18, DHX32, DHX36, DMGDH, DMKN, DMPK, DMTF1, DMXL1, DNAAF2, DNAH14, DNAH5, DNAJC30, DNALI1, DOCK2, DOK4, DOT1L, DPP6, DST, DTNA, DUOX1, DYNC1H1, DYRK3, ECI2, ECSIT, EFCAB5, EIF2AK4, ELP2, EMC9, EP400, EPB41L4B, EPHB2, ERCC6, ERCC6L2, ERCC8, ESRRA, ETAA1, ETF1, EVPL, EXOC4, FAM135A, FAM13A, FAM170A, FAM20B, FAM91A1, FBF1, FBN1, FCGR3B, FCRL1, FCRL3, FGA, FGG, FIGNL1, FKBP15, FLG, FMR1, FOSB, FOXJ3, FREM1, FRMPD1, FRYL, FUCA2, FXYD7, FZD9, GAB1, GABRA1, GABRG1, GADD45B, GALNT17, GARIN1A, GBF1, GCC2, GEMIN4, GIGYF2, GIMAP4, GJB4, GLB1L, GLYATL1, GOLT1A, GOT2, GPC5, GPM6A, GPN3, GPNMB, GPR17, GPRASP1, GPS1, GPX8, GRID1, GRIK3, GRM4, GUCY2C, H2BC17, H3C12, HAPLN1, HCN3, HDAC7, HES1, HNRNPA1, HNRNPH1, HNRNPUL2, HOGA1, HOOK3, HOXC8, HPS4, HRNR, HSP90AA1, HYOU1, IGSF10, IGSF3, IGSF8, IL16, IL33, IL4R, ILDR2, IMMT, ING3, INTS12, INTU, IQCE, IRX2, ITGA11, ITGA7, ITGA9, ITGB1BP2, ITSN1, IWS1, KASH5, KAT7, KBTBD3, KCNH1, KCNH5, KCNJ3, KEAP1, KIAA0408, KIAA0930, KIF14, KIF16B, KIF19, KIF1C, KIFC1, KIR3DL2, KLHL8, KLK8, KMT5B, KRABD2, KRT18, KRT37, KRT5, KRT73, LAGE3, LAMA2, LAMA4, LAMB4, LETMD1, LGSN, LILRB4, LIMA1, LIN54, LIPE, LMAN1, LMTK1, LONRF3, LRP4, LRRC19, LRRN3, LTBP3, LXN, LZTS1, MACF1, MAGEC1, MAML2, MAN2C1, MAP3K1, MAP9, MAPKAPK2, MAST4, MAU2, MC3R, MCOLN3, MDGA1, MED7, MESD, MESP1, MET, MKS1, MMAB, MMRN2, MOCS3, MROH7, MRPS12, MRTFB, MS4A3, MT1X, MTDH, MTMR10, MTMR3, MTUS1, MUC16, MUC2, MYH11, MYH15, MYH8, MYLK, MYO1E, NACC1, NBPF11, NCOA3, NDRG1, NDUFAF2, NDUFB6, NELL2, NF2, NFATC3, NHLRC2, NISCH, NLRX1, NOL11, NOL7, NOS3, NPC1, NPHP3, NPR1, NRXN1, NSMCE1, NSUN2, NT5C1B, NT5DC3, NUCB2, NUCLEOLIN, NUDT7, NUTM1, NXPE2, OAS1, OCIAD1, ODAPH, OIT3, OMD, OR4K2, OR5K2, OSBPL11, OSBPL1A, OSTN, OVGP1, P2RX2, PAH, PARP14, PAXBP1, PBRM1, PBX2, PBX3, PCDH7, PCDHA12, PCDHA13, PCDHA6, PCDHB11, PCDHB15, PCDHB16, PCDHGB2, PCNX3, PCSK2, PDCD2, PDE3B, PDGFRA, PEBP4, PES1, PEX39, PEX6, PFDN6, PFKFB3, PGM2L1, PHC2, PHF14, PHF20L1, PHF6, PIAS1, PIK3CA, PILRA, PIWIL1, PKD1, PKHD1L1, PKP2, PLA2G4F, PLAU, PLD3, PLEKHA4, PLEKHA5, PLOD3, PLXDC1, PMPCA, PNLIP, PODN, POLA1, POT1, POU2F1, PPIL4, PPP1R14B, PPP1R16B, PPP1R9B, PPP3CC, PPP6R1, PRDM14, PRDM16, PRDM4, PRKAG1, PRKDC, PRL, PRPSAP1, PRR12, PRSS55, PRUNE2, PRX, PSEN1, PTEN, PTPN5, PTPRZ1, PYCR2, QSER1, QSOX1, RAB3GAP2, RABEP1, RAPGEF6, RASGEF1C, RASGRP3, RBM17, RBPJ, RCBTB1, RCVRN, RDH16, RFPL1, RGMA, RGS22, RGS3, RHOB, RICTOR, RIF1, RIMKLA, RIPK3, RNASEL, RNF135, RNF144A, RNF4, RNMT, RPF1, RPL3, RPS18, RPS6KC1, RSF1, RTN2, RXRG, RYR3, S1PR4, SACK1A, SACK1B, SAMD9L, SCN10A, SCP2, SCPEP1, SCUBE2, SDK1, SEC23A, SELL, SEMA3A, SEMA3E, SERPINA3, SERTAD4, SETD2, SH2D1B, SKA3, SLC12A9, SLC16A9, SLC22A7, SLC2A8, SLC38A10, SLC38A12, SLC39A10, SLC39A6, SLC44A3, SLC46A1, SLC47A1, SLC6A13, SLC6A3, SLC7A2, SLIT1, SLITRK5, SNRPA1, SNTG1, SOX5, SPATA33, SPECC1, SPEG, SPINK5, SPRY3, SPRYD4, SPTBN5, SRSF11, ST7L, STAG2, STAM, STK11, STRN3, STRN4, SUCLG1, SUPT7L, SUV39H2, SYTL2, TAF1C, TARBP1, TAS2R60, TBC1D10A, TBC1D10B, TBC1D12, TBC1D9B, TBXAS1, TCF12, TCP11L1, TDRD3, TENM1, TENT2, TERT, TET2, TFDP3, TG, THBS1, THNSL1, TICAM1, TIMM17B, TMEM234, TMEM86A, TNFRSF9, TNFSF4, TNFSF9, TNIP2, TOMM40, TOR2A, TPGS2, TPR, TRA2B, TRAPPC10, TRARG1, TRIM5, TRIM55, TRIP11, TRPM1, TRPM7, TRPV1, TRRAP, TRUB2, TSHZ3, TSPAN31, TTC21A, TTC7B, TTN, TUBB4A, TUBGCP6, TXNDC12, TXNIP, UBE2D1, UBN2, UBOX5, UBXN2A, UGT2A3, UNC13D, UNC50, UNC5CL, UPF2, USF3, VHL, VPS13B, VSIG10, VWF, WDFY4, WDR13, WNK1, WRAP73, XPO1, XPO5, XPO7, YEATS4, ZBBX, ZBTB38, ZBTB40, ZC3H11A, ZCCHC14, ZDBF2, ZFPM2, ZFX, ZFYVE16, ZHX1, ZNF100, ZNF112, ZNF141, ZNF160, ZNF185, ZNF223, ZNF24, ZNF280C, ZNF320, ZNF385B, ZNF415, ZNF438, ZNF646, ZNF70, ZNF701, ZNF841, ZNF91, ZNF98, ZNFX1, ZSCAN16

Column: pone.0250458.s001.xlsx-Table_S1-Unnamed_3
Caption: selected are shown in Table 1, and the list of genes is provided in **S1 Table**  List of all genes selected by features selection.(XLSX)  Click here for additional data file
Genes (770): A2M, A2ML1, AASS, ABCC1, ABCC5, ABCC6, ABT1, ACADL, ACCS, ACSF3, ACTR1B, ADAM18, ADAM23, ADAM28, ADAMTS20, ADGB, AEBP2, AFAP1L1, AFDN, AFF1, AFG2A, AGL, AGR3, AHNAK2, AKAP10, AMDHD2, ANAPC5, ANKRD11, AP3B1, APBB2, APLP2, APOL6, APOLD1, AQP6, ARAP3, ARHGEF6, ARID2, ARLN, ARMCX5, ARMH3, ARRDC3, ASAP2, ASB10, ASB4, ASH2L, ASIC4, ASXL3, ATE1, ATM, ATOSB, ATP10D, ATP1A4, ATP6V1A, ATXN7, AVIL, AXDND1, AZGP1, BAAT, BCKDHA, BCL2L11, BEND4, BEST4, BFAR, BHMT, BICDL2, BICRA, BICRAL, BIK, BIRC3, BLTP2, BMF, BMP7, BNC1, BNIP3L, BPNT1, BRAF, BRD10, BRI3BP, BRINP1, BRINP3, BRWD3, BUB1, BUD13, C5, CA10, CACNA1B, CACNA1C, CACNB4, CACNG3, CAD, CADM2, CAPN11, CAPN9, CARMIL3, CASP1, CASP9, CBR1, CBR4, CCAR2, CCDC116, CCDC121, CCDC18, CCL3L3, CCM2, CCNE2, CCT4, CCT5, CCT8L2, CD163, CD248, CD2AP, CD59, CDC42BPA, CDC42BPG, CDH12, CDH13, CDH23, CDKN2A, CDO1, CDR2L, CEACAM1, CELSR1, CFAP300, CFHR2, CHAT, CHD6, CHEK2, CHMP1A, CHRD, CILK1, CIMAP2, CIMIP1, CIRSR, CLCN2, CLUH, CNFN, CNGB1, CNIH2, CNOT12, CNOT2, CNTLN, CNTN1, COL19A1, COL28A1, COL4A6, COL6A3, COL7A1, COPB2, CORO1B, CORO7, COX7C, CP, CPED1, CPS1, CPSF6, CPXM1, CREB1, CRELD2, CRTC1, CSPG4, CUL3, CUTC, CXXC4, CYP1B1, CYP3A4, CYTIP, DAP3, DAPP1, DBF4B, DCAF1, DCAF6, DCAF7, DCHS2, DCUN1D3, DDIT3, DDN, DDX4, DENND2B, DENND4A, DEPDC5, DHDDS, DHX15, DHX38, DHX8, DIAPH1, DIDO1, DIPK1B, DIRAS2, DLL3, DMXL1, DNAH10, DNAH9, DNAI2, DNM3, DNTTIP1, DPAGT1, DPY19L1, DRD1, DUT, EBF2, EED, EFCAB6, EFHB, EGR4, EHMT1, EIF2AK3, EIF4G3, ELF1, ELF3, ELL, ELOF1, ELP1, EMC2, EME1, EMG1, ENDOD1, ENSA, EP400, EPHA2, EPS15L1, ESD, EVC, EVI5, EXOC3L1, EXOC8, EXOSC10, EXPH5, F8, FAM53C, FAM89A, FAM91A1, FANCG, FAR1, FAR2, FASN, FAT1, FBN2, FCMR, FCN1, FCRL3, FCRL6, FDXR, FES, FETUB, FGFBP3, FGFR3, FGFR4, FGFRL1, FH, FITM1, FLII, FLVCR2, FOXD4L4, FOXP2, FREM1, FRG2B, FSIP2, FSTL1, FZD7, GALNT14, GALNT7, GBGT1, GCDH, GGCX, GIGYF2, GINS2, GJB1, GLG1, GLUL, GMCL1, GMPR, GOLPH3L, GRAMD1A, GRIA2, GRIA3, GRIN2C, GSDME, GTPBP4, GUCA1B, GXYLT2, H2AC8, H2BC13, H3C12, HAS2, HCRTR2, HDAC5, HDLBP, HERC1, HLA-B, HLA-DPB1, HNRNPAB, HOXA2, HRC, HSF5, HTR3A, HYLS1, IFIT1B, IK, IL10RA, IL1A, IL1R2, IMPDH1, INHBB, INPP4B, INPP5J, INPPL1, INTS14, INTS3, IPO4, IQCN, IQUB, IREB2, IRF5, IRF7, IRX5, ITGA4, ITGA8, ITGAL, ITGB4, ITGB7, ITIH5, ITPRID2, JAG2, KALRN, KAT5, KAT6A, KCNC4, KCNH5, KCNJ12, KCNJ4, KCNQ4, KCNT1, KCTD8, KHDC4, KIAA1549, KIF13B, KIF5C, KLF6, KLHL3, KLHL31, KLHL34, KLK3, KMT2D, KPNA4, KPRP, KRT75, KXD1, LAMB2, LAMC2, LDHC, LDLRAP1, LIG1, LMO7, LRBA, LRIG3, LRP1, LRP1B, LRRC37B, LRRC43, LSP1, LYSMD1, MACC1, MAGEL2, MAK, MAMLD1, MAN2C1, MAP3K1, MAP3K12, MAP4K1, MAPK8IP1, MAST4, MATCAP2, MCRS1, MCUR1, ME2, MED12L, MEGF8, MEI1, MEOX2, MEP1A, MESD, MESP2, METAP2, MFAP1, MFHAS1, MGAM, MGAT2, MIB1, MIDEAS, MLH3, MLST8, MON2, MORC2, MPC2, MRGPRX3, MRTFA, MS4A12, MSH5, MTFR1, MTSS1, MUC17, MUC2, MUC5AC, MXRA5, MYCBP2, MYCBPAP, MYH10, MYH3, MYH7, MYH9, MYO15A, MYO18A, MYO5B, MYORG, MYZAP, NABP2, NANOS3, NAPB, NAT8, NCKAP1L, NCKAP5, NCOA4, NCR2, NDOR1, NDRG4, NEB, NELL2, NETO1, NF2, NFE2L2, NIBAN1, NIBAN3, NIPAL4, NKIRAS1, NLRP7, NOA1, NOP58, NOS3, NOX5, NRK, NT5C1A, NUP107, NUP205, NUP214, NUP88, NYNRIN, OAS3, ODAPH, OGG1, OR13A1, OR52J3, OR52R1, OTULINL, PAK5, PAN3, PARP3, PASD1, PBDC1, PCDH12, PCDHA12, PCDHA2, PCDHA9, PCDHB3, PCDHGA1, PCNX1, PCSK4, PDE6B, PDXDC1, PDZD2, PEG3, PELO, PEX12, PEX2, PGAM5, PGK2, PGLYRP2, PHF20L1, PHLDA1, PHTF2, PHYKPL, PIEZO2, PIF1, PIK3C2G, PITPNM1, PLAU, PLB1, PLCB2, PLCD4, PLD3, PLEKHA4, PLEKHG2, PLIN3, PLOD3, PLPP1, PLPPR3, PLXNA4, PLXNB1, PLXNB2, POLN, POLR2B, POLR2L, POTEC, POTEF, PPARG, PPAT, PPM1D, PPP1R15A, PPP1R36, PPP1R9A, PPP2R3C, PPP4C, PPP4R2, PPP4R4, PRC1, PRDM10, PRDM2, PRDX5, PRICKLE2, PRIM2, PRMT1, PROX1, PRPSAP1, PRSS21, PRX, PSD2, PSMA1, PTCD3, PTCHD4, PTPN21, PTPRA, PTPRC, PTPRD, PYROXD2, QRICH2, RAB11FIP5, RAB26, RAB42, RAB8B, RACK1, RAD54L2, RAE1, RAF1, RANBP10, RANBP2, RASAL3, RBBP4, RBFOX2, RBL2, RBM11, RBM5, RELN, RHCG, RHPN2, RIPOR2, RLN1, RMND5A, RNF38, RNLS, RNMT, RPL13, RPL19, RPL3, RPRD1A, RPTN, RTL1, RUFY3, RYR3, SACK1H, SACS, SALL1, SAMD5, SAT2, SAXO5, SCARF1, SCN11A, SCNN1A, SCTR, SDE2, SEL1L3, SELENOP, SERP1, SERPINA5, SESTD1, SETD2, SF3B2, SF3B3, SFRP5, SH2B2, SHCBP1L, SHE, SHMT1, SHMT2, SIX4, SKIC3, SLC12A7, SLC13A2, SLC26A3, SLC26A6, SLC28A1, SLC2A2, SLC41A3, SLC45A2, SLC48A1, SLC4A5, SLC6A14, SLC7A2, SLC8A2, SLCO3A1, SLIT2, SMAD4, SMAD7, SMARCA4, SMARCAD1, SMARCB1, SMC1A, SMC2, SMG8, SMU1, SNAPC4, SND1, SORCS1, SOWAHC, SOX4, SP6, SPAG5, SPAG9, SPATA20, SPHKAP, SPINK1, SPINK4, SPOCK1, SRGAP1, SRR, SRRM2, SSX1, ST7L, STAG2, STAG3, STAM, STAT5A, STX18, STXBP2, STXBP3, SUCO, SUSD1, SUZ12, SYCP2, SYN1, SYNE2, SYT4, SYT5, SYVN1, TAB1, TAF1B, TAF9, TANGO2, TAOK3, TAS2R50, TBC1D31, TBC1D7, TBCC, TBCD, TBX4, TCEANC, TCL1B, TDRD5, TECRL, TENM4, TENT4A, TEP1, TERF2, TEX14, TEX15, TEX9, TFCP2L1, TGFB1I1, TGFBR1, THAP4, THSD7B, TIAM2, TIFAB, TIMM8B, TLE3, TLE6, TLL2, TMEM107, TMEM145, TMEM184C, TMEM201, TMEM62, TMEM67, TMTC3, TNIP2, TNNI3K, TNP1, TNPO1, TNRC18, TNRC6A, TOP1MT, TRAPPC12, TRHDE, TRIM2, TRIP13, TRPS1, TRPV1, TRPV2, TSFM, TSGA10, TSLIG1, TSPAN2, TTC21A, TTC6, TTC7A, TTLL3, TUT1, TXNRD1, TXNRD2, UBA3, UBC, UBE3A, UBE4A, UGGT1, UGT1A1, UMODL1, USF1, USP15, USP3, USP45, VARS2, VPS13C, VWCE, WDR37, WIZ, WRN, XPO1, XPOT, YES1, ZBTB11, ZBTB21, ZBTB33, ZBTB46, ZCCHC17, ZCCHC2, ZDBF2, ZDHHC6, ZDHHC8, ZEB1, ZFYVE26, ZNF107, ZNF248, ZNF253, ZNF273, ZNF280D, ZNF45, ZNF502, ZNF503, ZNF514, ZNF546, ZNF556, ZNF577, ZNF578, ZNF584, ZNF585B, ZNF676, ZNF684, ZNF709, ZNF770, ZNF775, ZPLD1, ZYX

Column: pone.0250458.s001.xlsx-Table_S1-Unnamed_4
Caption: selected are shown in Table 1, and the list of genes is provided in **S1 Table**  List of all genes selected by features selection.(XLSX)  Click here for additional data file
Genes (766): AASDH, ABCA6, ABCC1, ABCD2, ABCF1, ABLIM1, ABLIM3, ACAT2, ACHE, ACOX3, ADAD1, ADAM18, ADAM19, ADAMTS16, ADAMTS20, ADAMTSL1, ADAMTSL3, ADGB, ADRB3, AFAP1, AFDN, AFG2A, AGAP2, AGBL1, AHNAK, AHNAK2, AKAP8L, AKNAD1, AKR1E2, ALDH1L1, ALMS1, AMY2B, ANK1, ANK2, ANKFN1, ANKRD11, ANKRD17, ANKRD30A, ANKRD42, ANO4, AP2A1, AP3D1, APBB1, APC, APEH, APP, ARAP3, ARFGEF1, ARHGAP22, ARHGAP5, ARHGEF3, ARHGEF4, ARHGEF5, ARMCX2, ARMH4, ARSJ, ASIC2, ASPH, ASPHD2, ASPN, ATAD5, ATF7, ATOSA, ATP10A, ATP11A, ATP12A, ATP13A2, ATP2C2, ATP6V1B1, ATP7A, ATP7B, ATPSCKMT, AUTS2, B3GALT6, B4GALNT3, BAHD1, BASP1, BCOR, BLTP1, BLTP2, BMP10, BRF1, BSN, BTBD8, C10orf88, C10orf90, C4BPA, C4orf33, C7orf33, CACNA1F, CACNG7, CALD1, CARD11, CARF, CARNMT1, CARNS1, CBLB, CCDC136, CCDC141, CCDC158, CCDC170, CCDC73, CCDC93, CCKBR, CCNDBP1, CCR2, CCSER2, CCZ1, CD163, CD180, CD1D, CD1E, CD209, CD300LB, CD47, CDH22, CDH23, CDH4, CELSR3, CES5A, CFLAR, CHAMP1, CHD4, CHD6, CHD7, CHD8, CHML, CHRM2, CHST11, CHST2, CHST3, CIRBP, CLEC14A, CLEC18B, CLSTN2, CMYA5, CNBD1, CNKSR2, CNTLN, CNTNAP2, CNTNAP3, COL12A1, COL22A1, COL24A1, COL5A1, COL5A2, COL6A3, COL6A5, COLGALT2, CP, CPAP, CPLX2, CPXM1, CPZ, CR1, CRHBP, CRIPTO, CS, CSF2RA, CSMD3, CSPG5, CSTF1, CWC22, DAZL, DCAF12L2, DCAF4L2, DCC, DCLK2, DCT, DDHD2, DDX60, DENND2A, DENND2D, DENND4B, DGKD, DHPS, DHX34, DISP3, DLEC1, DMXL1, DNAH17, DNAH2, DNAJB14, DOCK4, DOCK8, DPPA4, DPY19L1, DSEL, DST, DUOX1, ECPAS, EDA, EDAR, EDIL3, EHD3, EIF2B5, ELAVL4, ENC1, EP400, EPHA4, EPHA7, EPHB1, ERCC4, ETS1, EVA1A, EXOSC4, EXTL3, EYA2, EYS, FAM110B, FAM13A, FAM181A, FAM184A, FAM9B, FAP, FAT2, FAT3, FAT4, FBN1, FBXO11, FBXO40, FBXW10, FBXW12, FCHSD1, FCRL3, FCRL6, FER1L6, FGD1, FGD5, FGD6, FGF11, FIBCD1, FIGN, FKBP4, FLRT2, FMN2, FNBP1L, FNIP2, FOLH1, FOXD4L4, FOXF2, FOXI1, FREM2, FRMD4B, FRMPD2, FXR1, GABBR2, GABRB3, GAPVD1, GAR1, GASK1B, GIGYF2, GIMAP4, GLDC, GLI3, GLRB, GNAS, GOLGB1, GPR157, GPR174, GPR27, GPR4, GPR78, GRB14, GREB1, GRIP1, GRK3, GTF2H1, GUCA2B, GUCY1A1, H2BC21, HDC, HECTD4, HECW1, HIF1AN, HIPK4, HIVEP2, HIVEP3, HNRNPAB, HNRNPDL, HOXC8, HPSE2, HR, HSPBP1, HTR2A, HTR3B, HTR7, HUWE1, IFT54, IGSF3, IGSF9, IL12RB2, IL17RC, IL18BP, IMPG1, INPP5E, INTS1, INVS, IP6K3, IQCN, ITGA6, ITGB3, JMJD1C, KASH5, KAT6B, KATNAL1, KBTBD4, KCNB1, KCNC4, KCNH8, KCNJ6, KCNN3, KCNQ5, KIF19, KIF20B, KIF9, KIRREL3, KLF12, KLF15, KMT2C, KPNA3, KPNA4, KPNA6, KRT73, KRT85, KRTAP19-5, KRTAP3-2, KRTAP5-4, LACTB, LAMA2, LCA5, LCAT, LCOR, LDB1, LENG8, LGALS13, LGSN, LHFPL4, LILRB5, LONP2, LRCH1, LRP1, LRP1B, LRP5, LRP8, LRRC15, LRRC17, LRRC7, LRRFIP2, LRRIQ3, LYST, MACC1, MACF1, MAGEA11, MAGEC1, MAGED2, MAGI2, MAN2B1, MAP1A, MAP1B, MAP2, MAP7D3, MAPK8IP1, MAPK8IP3, MARF1, MAST2, MATN2, MATN3, MCEE, MED1, MEGF10, MEIOC, MEPE, METTL14, METTL16, MIDEAS, MIF4GD, MKI67, MKLN1, MLX, MMP11, MMP19, MMP9, MOSPD3, MS4A6E, MT1M, MTSS1, MUCL1, MYH11, MYH2, MYH7B, MYLK4, MYO9A, MYOCD, MYOM1, MYOM2, MYRIP, N4BP1, NAA25, NAALADL1, NAALADL2, NAP1L3, NAV3, NBAS, NBEA, NCDN, NCOA2, NCOA3, NEFM, NEK10, NEURL1B, NFATC3, NFE2L2, NFIB, NID2, NKX2-6, NLRP4, NLRX1, NMT2, NOCT, NOVA1, NPBWR1, NRAP, NRAS, NRK, NSMAF, NTN4, NTSR1, NUAK1, NUMA1, NUP107, NXF1, NYAP1, NYAP2, NYNRIN, OCA2, OLFM1, OPCML, OPN3, OR10G4, OR2A7, OR2L13, OR2T33, OSBPL6, OSGEPL1, OTX2, OXER1, OXGR1, P2RX7, P4HB, PADI1, PAN3, PAPPA2, PARVB, PARVG, PASD1, PCDH15, PCDH17, PCDHA10, PCDHA13, PCDHA3, PCDHB12, PCDHB5, PCDHB7, PCDHGA12, PCDHGA2, PCDHGA3, PCDHGA4, PCDHGA7, PCDHGC5, PCED1B, PCLO, PCNT, PCYT1A, PCYT1B, PDCD11, PDE10A, PDE6B, PDP1, PDSS2, PEG10, PGAP6, PHF14, PHF3, PHTF2, PI4KA, PIK3CA, PIK3R1, PIKFYVE, PIWIL1, PKHD1L1, PKNOX2, PLA2G6, PLB1, PLD5, PLEKHA4, PLG, PLIN4, PLS3, PLXNC1, PMEL, PNLDC1, POLA1, POLQ, POLR1F, POU3F4, PPEF1, PPP1CB, PPP1R12B, PPP1R15A, PPP2R5C, PRDX6, PRKCB, PRKG2, PRKN, PROCA1, PRPF31, PRRT1, PSD3, PSG11, PSMA1, PTCD3, PTCHD1, PTHLH, PTPRA, PTPRD, PTPRM, PTPRQ, PTPRZ1, PUM1, PWP1, PWWP3B, PXDN, PYHIN1, RAB40AL, RAB41, RABGGTA, RAD17, RAD51AP2, RAG1, RAPGEF6, RASGRF2, RASSF2, RB1CC1, RBM44, REG3A, RHOT1, RIMS1, RIN2, RIPOR2, RNASEH2B, RNF113A, RNF122, RNF128, RNF130, RNF148, RNF149, RNF213, RNF25, ROBO2, ROBO3, ROS1, RPL27, RPL27A, RREB1, RSPH10B2, RTL1, RUMY1, RYR2, SALL3, SAMD9, SCAF8, SCAPER, SCN8A, SEC24B, SEL1L3, SEMA3D, SEPTIN4, SETD2, SETX, SF3B2, SFTPA2, SGCB, SIGLEC10, SLAIN1, SLC16A6, SLC1A2, SLC1A6, SLC1A7, SLC22A11, SLC22A23, SLC25A26, SLC25A33, SLC28A3, SLC39A13, SLC44A4, SLC44A5, SLC5A8, SLC60A1, SLC6A3, SLC7A14, SLC7A3, SLC9A4, SLCO1B1, SLFN12, SLITRK1, SMAD2, SMAD4, SMC1B, SMC6, SNAP25, SNAPC3, SNX2, SOHLH2, SORCS1, SOX10, SOX13, SOX9, SPAG16, SPAG9, SPATA6, SPATS2L, SPEG, SSTR4, STAB2, STAG3, STAT1, STAT2, SYK, SYN3, SYNE1, SYNE2, SYT10, SYT6, TACC2, TANC2, TANGO6, TBC1D4, TBC1D8B, TBX3, TCF7L2, TEFM, TENM2, TENM4, TEX11, TEX14, TEX15, TG, TGM5, THOC3, TIAM2, TINAGL1, TLN1, TLR5, TLR9, TMEFF2, TMEM151A, TMEM181, TMEM43, TMPRSS11A, TMPRSS2, TMPRSS5, TMPRSS6, TNC, TNFAIP3, TNR, TNS3, TOGARAM1, TP53, TP53TG5, TPO, TRAPPC11, TRAPPC9, TRNAU1AP, TRPM3, TRPM4, TRPM5, TRPM6, TRPS1, TSHZ2, TTF1, TTL, TTN, TUB, TUBGCP2, TUBGCP5, UBAP2L, UBC, UBE2A, UBE3C, UBE4B, UBQLN1, UGT1A1, UGT3A1, UNC5B, UNC5D, USH2A, USP46, UTP6, UTRN, VAPB, VAX1, VCAM1, VMA12, VPS33B, VPS37C, VTN, VWF, WDFY4, WDR19, WDR25, WDR64, WDSUB1, WIPF1, WWC2, YIPF5, ZBBX, ZBED4, ZBTB42, ZBTB43, ZBTB8A, ZC3H12A, ZC3HAV1, ZDBF2, ZDHHC17, ZFAT, ZFHX4, ZFP36L2, ZFYVE16, ZHX1, ZIC1, ZNF138, ZNF16, ZNF280A, ZNF280C, ZNF292, ZNF331, ZNF337, ZNF345, ZNF347, ZNF385B, ZNF391, ZNF395, ZNF488, ZNF493, ZNF518B, ZNF528, ZNF568, ZNF582, ZNF600, ZNF607, ZNF628, ZNF671, ZNF677, ZNF679, ZNF7, ZNF700, ZNF730, ZNF780B, ZNF804A, ZNF829, ZNF843, ZNF85, ZNF862, ZSCAN18, ZSWIM2
